Paper: PMC6595585
Gene lists read by software from the paper's tables and supplementary files (Rummagene). Names were converted to human gene symbols, whatever the organism studied; row order is not kept.

Column: 13148_2019_692_MOESM4_ESM.xlsx-Filtering-pipeline-Table_S3_Filtering_pipeline_for_the_imprinting_candidate_genes_to_be_included_into_the_analysis_in_the_current_study
Caption: supplemented with 96 recently reported novel candidate imprinted genes in the human placenta [6, 1**4**]  Table S3. Filtering pipeline for the imprinting candidate genes to be included in the analysis in the current study. (XLSX 36 kb)
Genes (278): ZFP36L2 DOCK1 NLRP2 DGCR6 ZDBF2 LGALS8 FDX2 SOX8 ZNF597 TIGD1 CDK4 ALDH1L1 RNF141 DIO3 THSD7A AIFM2 SLC22A2 SYNE2 MEST FAM50B CHST8 ACCS IGF1R PIERCE1 CYP1B1 KLHDC10 ATP10A PAOX PTPN14 SPTLC3 PON2 ANO1 CALCR DLG5 ASCL2 CD81 FBRSL1 IFITM1 DNMT1 NKAIN3 ZNF396 HOXB3 GLIS3 MAGI2 IMPACT ICA1L TMEM88 CLDN23 RHOBTB3 CPXM2 SNRPN SFMBT2 NKX6-2 ADAMTS16 EGFL7 FAM174B PDE4D GABRA5 IFI30 NPAP1 E2F7 CHD1 GET1 DGCR6L BLCAP TP53 PAPPA2 VAX2 PHLDA2 PLAGL1 GABRB3 CDH18 H2BC26 OTX1 MZF1 BTNL2 HLA-DRB1 FOXG1 CSF2 TSSC4 FOXF1 FGFRL1 CDKN1C PRKAG2 HOXC4 SDHD AGO1 FAM20A LRRTM1 HOXA5 VENTX TLR3 DHCR7 NDN TSHZ3 LGALS14 RTL1 ALKBH3 MAGEL2 UBE3A HEG1 FERMT2 RAB1B ZFAT GRB10 COL9A3 TMEM52 PLPP2 LIN28B NLGN2 HOXA3 HM13 NAA60 CHMP2A HTR2A PEX10 ACD ABCG8 INS IGF2 SLC22A3 IRF7 NTM TP73 GPT MCCC1 RB1 ERLIN2 HOXA2 RBP5 ZIC1 SNU13 DLGAP2 PRIM2 LY6D PRDM16 KNL1 SGK2 AMPD3 ZIM3 SLC60A2 HES1 ZNF229 SLC4A7 ZNF264 S1PR2 PKP3 GAREM1 CYP2J2 SPON2 INPP5F SGCE PLEKHG4B KIAA1191 ASB4 KCNQ1 AKAP7 DLK1 CELF4 CCDC85A DDC FASTK PPP1R9A OVCH2 IGF2R LMX1B COMMD1 MRGBP SALL1 KBTBD3 MKRN3 ELMO2 GATM BMP8B OR11L1 ZNF714 N4BP2L1 NAP1L5 ICAM1 PROSER2 TMEM60 COPG2 KCNK9 HOXB2 RPL22 AOC1 SNURF SLC38A4 RGMA ZNF225 PTGFRN OR51B5 CUL7 TRPM5 PON3 BCLAF1 CEP170 TRAPPC9 USP29 CPA4 TMEM247 C9orf85 GFI1 PURG SPA17 CTNNA3 MRAP2 NUDT12 ABCC9 KLF14 ATP5MK TH HOXC9 GAB1 OBSCN TFPI2 HOXA11 L3MBTL1 SLC4A2 SLC67A1 CEP63 ZNF331 THUMPD2 VWA2 AGBL3 PCK2 PKIA CBR1 GLI3 FUCA1 COPS9 CLASP1 GATA3 DVL1 ZIM2 HTR5A INSYN2A SEC16A PSCA LILRB4 DLX5 STEEP1 DCN SIM2 ANLN GABRG3 EVX1 WT1 PHPT1 WDR27 TSPAN32 ZC3H12C NNAT DCAF10 DIRAS3 MRPL44 CMKLR2 GDAP1L1 PEG10 OSBPL5 NAP1L4 FAM149A PDK4 GRHL1 ZNF215 HSPA6 PDPR PON1 RASGRF1 LDB1 VSTM5 HOXA4 PEG3 GNAS RESF1 B4GALNT4 R3HCC1 APBA1

Column: 13148_2019_692_MOESM8_ESM.xlsx-Binomial-test-Unnamed_1; 13148_2019_692_MOESM7_ESM.xlsx-Read-counts-per-SNP-Unnamed_1
Caption: one parental allele; Fig. 1b, Table 2, Additional file 7: Table S5; Additional file **8**  Table S6. Binominal test results assessing the parental allelic proportions in the placental RNA-Seq dataset and background information on the placental expression level and overall expressional breadth of the analyzed genes across tissues. (XLSX 29 kb)
Genes (88): CUL7 DHCR7 PSCA MKRN3 SLC4A2 PRKAG2 ZFAT GLI3 KIAA1191 FAM20A MCCC1 RHOBTB3 KNL1 SYNE2 TLR3 CLASP1 CRYBG1 CLDN23 PTPN14 OVCH2 PEG10 ZNF264 SPON2 GATM HEG1 SLC22A3 CPXM2 NLRP2 PDE4D ICAM1 PKP3 MEST ZNF331 THSD7A IGF2R AMPD3 DCAF10 TP53 TIGAR AIFM2 DOCK1 RNF141 CCDC85A INPP5F DNMT1 KLHDC10 PDK4 ANO1 RESF1 PAPPA2 NAA60 DLG5 IGF1R ZDBF2 GRHL1 CEP63 FERMT2 CHMP2A SLC60A2 SLC4A7 PTGFRN OBSCN SPTLC3 GATA3 RTL1 GRB10 TMEM60 DLK1 GAREM1 LGALS14 NUDT12 ASCL2 PPP1R9A SEC16A WDR27 GNAS IGF2 PLAGL1 CBR1 R3HCC1 PLEKHG4B L3MBTL1 PHLDA2 TRAPPC9 LGALS8 AOC1 PDPR EGFL7
